Gene lists read by software from the paper's tables and supplementary files (Rummagene). Names were converted to human gene symbols, whatever the organism studied; row order is not kept.

Genes (19): CCL2, CCN2, CD163, CX3CR1, CXCL12, CXCL2, CYBB, EGR1, FCGR1A, FCGR3A, FCGR3B, JUN, LRRK2, MNDA, PTGS2, SELL, SERPINE1, SIGLEC1, TLR8
Column: bsr-42-bsr20220191.nxml--Degree
Caption: get drugs against five KHGs (JUN, PTGS2, FCGR3A, CCL2, and LRRK2) as listed in **Table 5**  Drugs for identified KHGsJUNPTGS2FCGR3ACCL2LRRK2

Genes (19): CCNA2, CNR1, CR1, CSF3R, CYBB, CYP1A1, EGR1, ENO2, FCGR3A, GNB3, JUN, LRRK2, MNDA, MYB, NF1, PTGS2, RPS5, S100A9, TLR8
Column: bsr-42-bsr20220191.nxml--Betweenness_centrality
Caption: get drugs against five KHGs (JUN, PTGS2, FCGR3A, CCL2, and LRRK2) as listed in **Table 5**  Drugs for identified KHGsJUNPTGS2FCGR3ACCL2LRRK2

Genes (18): CCL2, CCN2, CD163, CX3CL1, CXCL2, CYBB, EGR1, FCGR3A, FCGR3B, HBEGF, JUN, LRRK2, MMP1, PTGS2, S100A8, SELL, SERPINE1, TLR8
Column: bsr-42-bsr20220191.nxml--Closeness_centrality
Caption: get drugs against five KHGs (JUN, PTGS2, FCGR3A, CCL2, and LRRK2) as listed in **Table 5**  Drugs for identified KHGsJUNPTGS2FCGR3ACCL2LRRK2

Genes (18): ADH4, CCL2, CNR1, CX3CL1, CXCR2, CYP1A1, EGR1, ENO2, FCGR3A, JUN, MNDA, MYB, NF1, PTGER2, PTGS2, S100A9, SERPINA3, SIGLEC1
Column: bsr-42-bsr20220191.nxml--Eigenvector_centrality
Caption: get drugs against five KHGs (JUN, PTGS2, FCGR3A, CCL2, and LRRK2) as listed in **Table 5**  Drugs for identified KHGsJUNPTGS2FCGR3ACCL2LRRK2

Genes (20): ATF3, CCL2, CD163, CXCL12, CYBB, EGR1, EGR2, EGR3, FCGR1A, FCGR3A, FCGR3B, FOSB, HNF4G, JUN, NR4A1, NR4A3, S100A9, SELL, SIGLEC1, TLR8
Column: bsr-42-bsr20220191.nxml--MCC
Caption: get drugs against five KHGs (JUN, PTGS2, FCGR3A, CCL2, and LRRK2) as listed in **Table 5**  Drugs for identified KHGsJUNPTGS2FCGR3ACCL2LRRK2

Genes (18): ATF3, CCL19, CMPK2, CX3CL1, EGR2, EGR3, FCGR1A, FOSB, FPR1, H3C3, IER2, MMP10, NR4A1, NR4A2, NR4A3, S100A9, SAMD9L, SERPINB2
Column: bsr-42-bsr20220191.nxml--DMNC
Caption: get drugs against five KHGs (JUN, PTGS2, FCGR3A, CCL2, and LRRK2) as listed in **Table 5**  Drugs for identified KHGsJUNPTGS2FCGR3ACCL2LRRK2

Genes (20): CCL2, CCN2, CD163, CX3CL1, CX3CR1, CXCL12, CXCL2, CYBB, EGR1, FCGR1A, FCGR3A, FCGR3B, FPR1, JUN, MMP1, MNDA, PTGS2, SELL, SERPINE1, TLR8
Column: bsr-42-bsr20220191.nxml--MNC
Caption: get drugs against five KHGs (JUN, PTGS2, FCGR3A, CCL2, and LRRK2) as listed in **Table 5**  Drugs for identified KHGsJUNPTGS2FCGR3ACCL2LRRK2

Genes (20): CCL2, CCN2, CD163, CX3CL1, CX3CR1, CXCL12, CXCL2, CYBB, EGR1, FCGR1A, FCGR3A, FCGR3B, HBEGF, JUN, MNDA, PTGS2, SELL, SERPINE1, SIGLEC1, TLR8
Column: bsr-42-bsr20220191.nxml--EPC
Caption: get drugs against five KHGs (JUN, PTGS2, FCGR3A, CCL2, and LRRK2) as listed in **Table 5**  Drugs for identified KHGsJUNPTGS2FCGR3ACCL2LRRK2

Genes (9): CCL2, CYBB, EGR1, FCGR3A, JUN, LRRK2, MNDA, PTGS2, TLR8
Column: bsr-42-bsr20220191.nxml--Gene_name
Caption: get drugs against five KHGs (JUN, PTGS2, FCGR3A, CCL2, and LRRK2) as listed in **Table 5**  Drugs for identified KHGsJUNPTGS2FCGR3ACCL2LRRK2

Paper: PMC9595035
